Paper: PMC3446964
Gene lists read by software from the paper's tables and supplementary files (Rummagene). Names were converted to human gene symbols, whatever the organism studied; row order is not kept.

Column: pone.0043923.s007.xls-Supplementary_table_1-Table_S1
Caption: of 1,500 genes for SSM analysis. A list of the 1,500 genes is in **Table S1**  1,500 genes with integrated P-values calculated by using the SSM and the probe ID on the Affymetrix U133A. (XLS)  Click here for additional data file
Genes (1373): AKT3, SQLE, NFIB, MEF2A, SRSF3, STAT5B, PRKCZ, RCOR1, FOXQ1, GRIN1, RPS28, ARSA, ASAP3, GPX1, MPP1, CCN1, NPBWR1, CACNA1I, GNB2, SMTN, JAK1, PLAT, PDIA4, LIMK1, GRN, SPPL2B, YWHAB, KISS1R, PELO, VAV1, AGAP3, PAK1, MYCN, ATP11C, CAV1, UTP18, SOD3, MERTK, ITPRIP, GPR150, RHOF, ETS1, HDAC3, NFATC3, IRAK1, H3C12, TMPRSS11D, GBP2, SMURF1, SLC25A37, PRKAB1, ID1, ASB1, TYRO3, CDC42, ATN1, MT1A, SACK1A, PRSS36, HIPK1, RARA, LYNX1, PTMA, LDLR, RCOR2, ILDR1, DNM2, B3GNT3, CDH3, ZNF554, METRNL, EDN1, LIMK2, ITGB8, CTRB2, SLC16A6, CXADR, MMP2, DUSP7, SGCA, PTAFR, BAD, AKT2, H3-3B, KRTAP1-3, ENO3, CHST12, RHOV, ST3GAL6, MAL, ITGA6, CRLF3, CLCF1, MYC, KLK10, JAG1, BMP2, CLEC2B, MYL6, CASP7, PUM3, STC2, MSN, NCOR1, ADORA2B, NRG1, MOB3C, MAP2K4, ADAM17, KDM5B, NCOA7, HMGCR, KREMEN1, SAA2, STAT2, ORC6, SLC34A3, IFITM3, ZNF365, MAP3K11, ZFP36L1, ALDOA, ITGB7, CYP1B1, RBP1, ELOVL1, CCN2, ADCY3, CCNE1, CD4, MCL1, MAPK8, N4BP3, DUSP10, SPRR2E, PLK1, RYK, MT1HL1, APC2, POLR1B, CACNA1E, PCSK9, IVL, KLK3, HMOX1, PIK3R1, PTGS1, LCE3D, PLCG2, EZR, KCTD12, GLI3, GABPB2, TNFRSF1A, ZNF215, RBL2, LRCH4, CSF2, FUT1, SF3A2, GNA12, GPX4, SYNGR4, ELF1, VPS28, ALPG, LGALS7, WNT7A, FZD10, CDK4, NDRG1, DUX4, LRP5, CORO1A, ERP27, TPM4, NFKBIA, RHOB, NOS3, RCAN1, ADAM9, SP3, MMP14, TAF1A, SPR, COL13A1, IDI1, IL1B, IFITM5, ARSI, BBC3, ILKAP, NRIP1, CALM1, FERMT1, IL20, FZD1, PLK3, CCL24, ROCK2, LGALSL, GPR78, ORM1, ISLR, HCAR3, ROR2, CRCT1, PRKCQ, ATP2A2, WNT5A, PLA2G12A, CEMIP, SERPINB2, INSR, PRKCA, ALOX15B, CDH24, HGS, DAB2, HDAC9, ITGB5, SPRR2D, MAP3K6, TGM2, RHOD, FADS2, VAV2, ERBB2, NRN1, GAL, MEF2D, ALYREF, PHGDH, KLF4, IFFO1, CFAP65, TSPAN3, PDK1, GSTZ1, ENO1, PLA2G4D, RPL35A, HOPX, CLDN5, UBE2L6, HCN2, CRNN, CSGALNACT2, HSPA2, LTB, ARL4C, FOXB1, PRKCD, ASNS, CRK, TIMP1, KRT1, RAC1, RPL26, G0S2, TCEAL1, UAP1, GAPDH, ATIC, CASP6, DSCAM, MKNK2, BMPR1A, MAPK12, NAPRT, ENTPD7, E2F2, SMOX, C20orf204, RPL26L1, NFAT5, ENC1, CDH11, BBS1, CRKL, KRTAP4-1, ACTC1, RHOT2, DNM1L, HSPA5, BCL2L13, ADAMTS7, HAS3, IL36G, PLAUR, GNB1, GNG4, ITPR3, PYGL, MAPKAP1, EFNB1, GPNMB, POLR1G, MPRIP, MAP3K4, CDCP1, HLA-A, CMTM7, FAM25A, RNASE7, THEM5, KRT5, DLX2, TUBA1B, MAP3K14, GNAQ, UBE2D3, TIMP3, PHLDA1, NXT1, TAF9, TRAF2, ITGAE, NRAS, SLPI, SOX1, CCND1, KCNJ2, HDAC4, GSK3B, MAP2K3, POFUT4, ANGPTL4, NFIX, CCDC3, SOCS5, ARID3B, RPS6KB1, CKB, BAALC, MAP3K10, NUPR1, KRT6B, TINF2, ATF4, PPP1CA, SLC45A3, NEUROG3, MREG, ITGB6, SULF2, TWIST1, PRSS22, TRERF1, NOTCH1, RRP1, KLF11, PCDH7, SUMF1, HLA-G, GRB10, SPRR1B, RFFL, PDE2A, MYO10, EEF1E1, CCDC88A, SOX9, SEH1L, ITCH, PTGS2, ROBO3, CCNL1, BLNK, CASP3, ELF2, ADCY6, HSP90AA1, CEND1, GALK1, FHIT, PLA2G4A, VAC14, TMEM88, UTS2R, CXCL14, SMAD3, MMP10, CHST2, ARHGEF4, TUBB4B, PDE4C, NDST1, EVX1, TSPO, DDX21, CREB5, CREB3, P4HTM, ACTG1, MT1F, TRIB3, TRIB1, HSPB1, PRKCSH, MEX3B, DDIT3, EFHD2, FGFR3, E2F3, IL36RN, PIP4K2A, CPTP, NOTCH2, DRD4, CASP10, RRP9, HLA-F, FGF7, TNXB, KRT34, PPP1R18, MYL3, GALR3, BCAR3, SERPINB1, ITGA2, RBKS, PAK4, TNF, SMAD7, HCN4, HDAC8, PRDX6, SGMS2, GNB5, ITGB1, PLD1, DEPDC7, PLCD1, ACTN3, GPRIN2, CDK18, STK16, PNO1, JUND, HSP90AB1, IGFBP2, HADH, CEBPB, ADAM15, SP5, UBE2N, TOP2B, ITGAV, SLC20A1, IMPA1, PTMS, RNF111, MTRR, CD68, IGFBP4, UBC, RAP1B, SELENOW, CSTA, SOCS1, FZD3, SCN4B, VCP, CBL, SYNJ2, ZBED3, DNAJA1, DLGAP3, DVL1, LYPD5, CTPS1, IL1R2, ODC1, MYLK, MTOR, RAD51D, PIK3C3, TIMM13, FOXC2, KHDRBS3, PLCD3, STK17B, NDOR1, CLPP, ANTXR1, CEBPA, SCARF2, EIF4E, ACTN1, NNMT, PKIB, MN1, CXCL3, FUT2, EHD1, CDH22, ATP2B4, HEY1, BRCA1, PPP3CA, NEDD4, JAK3, PPIF, GDF15, EPHA1, CKMT1A, TP53AIP1, NKX1-2, CYP4F2, BRAF, PRR7, CASP5, RTN3, DVL3, TBXT, GNG11, AIFM1, TGFB2, TMEM154, EMP1, AREG, CCND2, ADCY9, SOX2, EPHA2, RPF2, PFDN1, PPP1R15B, PITPNC1, EGR1, ACAT2, HYAL1, CDKN1A, ELOC, RPS16, ST3GAL2, CSTB, RAB5A, ETS2, MAP3K9, PTGER1, VPS37B, CCNB1, CHSY1, MMP12, AQP3, PIM1, UCN2, GOT2, BCAR1, SLC2A14, HNF1A, IL6, PRKCH, MAP3K8, ME1, GNE, PCK2, ADCY7, MAPK14, SULT1A3, SULT1A4, SGK1, GRB2, IL1A, CARD9, CXCL1, NFIA, ZSCAN10, BCL2, MAPK3, SOX3, CASP8, TMEM45B, TUBB8, INVS, BZW2, MT1G, RPA4, DEAF1, CHI3L1, RECK, PLA2G6, MAP3K5, CAMKK1, KRT75, MYL5, KYNU, FUT4, NRSN2, DOCK9, NAB2, GNB1L, CASP9, NET1, TMEM175, PROCA1, MMP23B, RPS6KA4, KLF7, CISH, PPIAL4A, RPL18A, TMEM158, CBS, PPP1R12B, NIBAN2, PKM, ATF2, RGMB, WDR36, FGFR2, RAP1A, DPH2, HKDC1, SCG5, LSM1, GRK2, PRKACA, SEMA5B, RPL22L1, UBB, SOD1, CASKIN1, CASP2, NCOA3, HSPA14, KREMEN2, ATP2B1, TMSB10, LCP1, TUBA1C, TPM3, H3-3A, PFKFB3, HSD11B1, KCNG1, FGF1, IGFBP6, MTHFD2, LCE1C, CYB561D1, TUBA1A, CREB3L1, CREB3L4, MYO1E, TENM2, ATP10B, JUNB, MEX3D, PTK2, CDK5, NFKBIB, STK11, CAPRIN2, YWHAG, CDK8, MMP7, RASA1, FOS, ITGA5, DISP2, SPAG5, SCARB1, TENT5B, MRAS, HSPA8, SPSB4, DNM3, PTEN, SEMA3A, PSTPIP1, OSBPL8, ARHGAP10, SYNPO, NALF2, CAVIN3, CORO6, ATP2C1, PIK3CA, GOT1, SET, UBE2D1, MST1R, PPRC1, CENPF, CAV3, BCL6, TXNIP, CHST15, JAK2, RAC3, RXRB, UBALD2, SMURF2, CYP2U1, STRADB, SUFU, MAT2A, OGFR, WNT3, HSD17B2, SMAD2, NFKB2, TK1, TARS1, KLF6, RAB7B, SOX8, MAPK9, MAP3K7, DNAJA4, STAM2, NAGS, H4C3, WASF2, DLAT, MAFF, ARAF, INHBA, FGFBP1, ST3GAL1, S100A2, GPR153, STX12, PRKX, PLOD2, KRTAP2-4, CHAF1A, FNDC4, RHOT1, CHST10, SLC26A1, CASP1, CBFA2T3, VAV3, TTC9, LTA4H, ARHGAP25, GRK5, NR1D1, LIG1, BMPR2, STK17A, HSPA1A, PGK1, MBOAT2, STEAP1, GLS, SOWAHC, TNFAIP3, CITED4, RRAS2, WNT4, LCE2A, STX1A, TARS3, STAT6, FAM110C, HDAC11, UBE2D4, GSTK1, EFNB2, ADAM12, PRNP, IRF1, KLHL42, MIA3, RDX, PRKACB, CHST11, SHC1, ILK, PLCD4, CYP1A2, CCNB2, PLCG1, GRHPR, GNAL, STAT5A, ZNF575, TCF4, ZNF503, PHLDA2, ELF3, DYNC1LI2, CALM2, CTSF, CSNK1D, RASD1, MMP9, PRKCI, BPGM, ARHGAP33, LPIN1, MAP2K2, CALM3, OAF, PLD2, MLX, RHOQ, DHCR7, HDAC2, H3C4, TNFRSF11A, HDAC6, EIF2AK2, ACKR3, LYAR, RXRA, BDH1, NCOR2, SPRY2, NPAS3, EP300, RRP15, PDGFB, GPX7, HRAS, SPDEF, SLC6A14, WBP4, RPS14, VANGL1, SH3TC1, LCE3E, DOK7, TSC22D1, ERRFI1, TGFA, VIM, ATP7B, COX6A2, IL1RN, LIPG, UBE2D2, NACC1, FZD6, PLEKHF1, SNX22, CAMKK2, ZNF205, NFKBIZ, GRPEL1, FZD2, KLK8, HK2, WNT6, GRK3, HS3ST2, MAP3K2, CRYAB, RAB15, SDK2, ATAD3C, ITGB4, BCAM, DYRK1A, MVK, RORA, FGF3, CLK3, RGS20, TMC7, RHBDL1, TIMCC, SPINK5, ASB2, TSPAN10, NUDT6, PNPLA3, GNA11, HPS6, NMNAT1, ZFPM1, MKNK1, SLC5A1, RPS6KA2, PLEK2, BZW1, ACTB, NGFR, SOCS6, FDPS, DUSP2, TPSG1, TGFB1, NOC3L, CDK6, SAA1, IL23A, SLC25A32, ANXA2, PLA2G3, COQ8A, HMGCS1, RAB5B, FA2H, PALM, SCRT2, MMP17, RNF5, LRP8, SH3GLB1, MLKL, SULF1, CD79A, ICAM1, FZD7, TUBA4A, NPC1, DHRS9, SH3KBP1, CFL2, TEX10, KCNN4, KLF16, APH1B, FCRLB, GNB4, CYP27B1, MMP19, SPATA2L, ELFN1, PPIB, PITPNA, DMPK, UBE2E3, RPIA, CEACAM1, NGEF, JUN, GRIN2D, MYL7, SIGLEC15, IL27, UTP4, DHX9, RPS6KA1, TRAF1, WWTR1, KCNJ5, PHOX2A, HDAC5, APLN, EWSR1, CD274, IL1R1, EPHA4, PLAU, MAPK1, PPP1R11, DDX18, STAT4, TMEM39B, ANTXR2, KCTD5, SULT1A2, IQSEC2, MAPK11, EMILIN2, PCSK1N, HNRNPM, SOD2, SMAD5, GPX2, EGFR, RND3, CD83, SMARCC2, MRGPRF, RACK1, TPM1, NMU, KRAS, GSK3A, HDAC10, GNAI3, PROCR, CFL1, GNA15, HES1, MAP3K1, PRKCE, LCE2D, HIF1A, SFXN4, RAB5C, JMJD6, ITPR2, PSAT1, PLCH2, PARD6G, GPRIN1, KLHL7, ARSJ, CPD, CHODL, GAD1, FAM131C, AVP, IGFBP3, TLNRD1, TAGLN2, AXL, CSRNP1, SMO, EIF4EBP1, SLC7A5, EFEMP2, IL18, SOX18, PIK3CB, ACTN4, NR3C1, RPL35, SYK, MTMR6, PIP5K1C, HES7, EPHB6, C2CD4A, PCSK7, CCNA1, RELL2, PIK3CD, FGF5, GRB7, ANKDD1A, CDC42EP2, GNG12, TSG101, CAVIN1, ITGA7, TRAF6, STYK1, PTPN11, GRK6, LIF, IRX2, AGO2, NOTCH4, PYGB, UBE2J1, THRB, IER3, CEBPE, LPXN, LRP6, ZBED2, NEUROG1, RCBTB1, ZFP36, CSNK1E, MTSS1, MTAP, HSPA4, KDM7A, GYS1, CYP1A1, PRR5, ITGA1, CAT, KLF10, FOSL1, ARHGEF2, UBE2I, ENO2, E2F7, GNAI1, CTNNB1, HLA-DOA, DUSP5, SH2D2A, CHST7, TMEFF2, GNG10, MYH14, SULT4A1, TP53, PFDN2, GYPC, TYK2, THBS1, ELK3, ZNF461, NOP56, ELF5, ZNF467, KLK12, FBXO32, EPHB3, DYNLL1, KPNA1, CHST3, NOL9, SLC29A1, ISG20, STAT1, DDR1, HACD1, SH3GLB2, LYPLA2, DUSP6, ZNF579, SGSH, MAP2K5, PGF, GDNF, LGALS3, PPP3CC, CSNK1A1, ANKRD27, VEGFA, PLCB4, NIFK, EFEMP1, CREB1, THY1, CYB5R3, CHPF, NLGN4Y, DUSP4, PLD3, E2F5, PIK3C2B, UBQLN2, SPRY4, DCAF10, SOCS3, CDC42EP5, TWIST2, EMG1, TRIM32, CALML5, FZD4, PSORS1C2, NFATC4, PPP1R3B, SIN3A, POU3F3, NCEH1, E2F6, PARP10, COIL, PDK2, GLRX, LCE5A, RB1, UBD, MAPK13, TCF7L1, EN2, PPP2R5C, FAS, ERBB3, BHLHE23, WNT7B, SESN1, EIF6, PI3, NBL1, ROCK1, EDNRA, DUSP1, CLMP, EPN3, INPPL1, PDRG1, RBM7, PPP1R3D, MMP25, MLXIPL, KHDRBS1, E2F4, PRP4K, SHB, GULP1, SULT1A1, MAP1B, RAVER1, PINX1, SOCS2, CDK7, UBE2C, GNRH2, TUBA8, TMCC3, IGFBP7, HBEGF, MMP3, FNBP1, NACC2, CEP170, NFKB1, PKIA, MAPK6, CCND3, CXCL2, BCL3, PABPC3, PLA2R1, MAP2K1, RPS12, POP1, PAK6, MAPK7, EBP, STAT3, HS3ST1, SOX17, IER2, HMGA2, GNAS, ARSD, PTPRE, LRRC8C, NRIP3, BHLHE40, HSPA9, ANKRD37, ASTN2, RHOC, SUPT20H, AKT1, FZD5, PDIA3, SH3GL1, PPP3CB, MAN2A2, TP53TG3, ITGA3, NKD2, MT3, NFATC1, ICAM2, PTK7, VEGFC, CHPF2, TPP1, SYBU, FZD8, BMP8B, PLPP1, MAP6D1, MPHOSPH6, HS2ST1, CDC42EP1, MXRA8, TNFRSF6B, SFN, GNAI2, SYN1, RAF1, RPS6KB2, ABLIM1, NAPEPLD, RRAS, AKAP12, DUSP9, CHST13, TPM2, SERPINB5, ATXN1, SALL2, SULT2B1, IL37, BCL2L1, TNC, UGDH, PRKAA1, EREG, YWHAE, ADCY4, MAP3K3, MEGF6, BCL2A1, TFF1, MMP15, EPHB4, KRT16, TMEM87B, UST, VTCN1, F2RL1, CDR2, RPL29, WNT10A, ELF4, TFPI2, PAK2, LEMD1, JDP2, CREBBP, COTL1, PRELID3B, RNASE4, GNG5, OVOL1, CEBPD, PAG1, CNFN, YWHAZ, PTPMT1, BMP1, RNF138, RAC2, ALPP, LBX1, RHOA, PLCB3, EPHB2, ZNF224, WNT5B, S100P, H3-4, FZD9, HK1, MMP28, TM4SF1, THRA, RAB22A, B3GNT2, CALB1, GOLM2, SLC25A25, RNF11, PODXL, YRDC, CASP4, PTGER4, LAMB2, PTPN12, KLF2, ADAM8, LRP3, UBQLN1, UPP1, STK40, MAP3K12, LARP6, TK2, ZNF750, TNRC18, AEN, ADAM10, SMAD1, SAA4, SRC, RHOG, ABCF1, GNA13, RPL23A, FOXA2, TIMP2, PTK2B, SDCBP2, MYL6B, HPCAL1, CNIH4, INPP5D, PKIG, NFIL3, MLPH, RARG, KCNK1, CHAC1, YWHAH, PPP2R5B, ITPR1, GPX3
